Paper: PMC5840953 (part 2 of 2)
Gene lists read by software from the paper's tables and supplementary files (Rummagene). Names were converted to human gene symbols, whatever the organism studied; row order is not kept.

Column: Table1.xlsx-AD_VCX-Unnamed_1
Caption: expressed genes (DEGs) directly from the original study (Liang et al., 2008). Supplementary Table **1**  Click here for additional data file
Genes (1486): THOC5, GSK3A, TBX3, ZFPM2, ARIH2, TBCE, HNRNPR, TMEM65, TMEM41A, SERPINI1, SLC25A18, ADH4, BCLAF1, RAB11FIP3, EI24, SCN2B, RAB22A, TENT2, STAT4, COPS2, KIF1C, EIF3D, ATP5F1B, MT1F, PTCD1, NGB, SEMA3F, UBAP2L, SEC31A, TSG101, ARL6IP1, HMGB3, PCDHGA4, FGD4, FBXO28, CCNH, PAICS, ATF6, PPP3CA, PPM1K, CYB561A3, CDC40, RPS11, SLC25A29, SLC16A14, MLXIP, ATP2B1, HMGB2, ZNF444, CLU, TBC1D10B, KLHDC9, CDR2, POLR3E, POLE3, CREBBP, DDX50, MCUR1, SYNGR1, NDC1, UBE2A, INA, LPIN1, NDUFA6, HDGF, CIRBP, PREX1, GOT2, CCT6A, CCDC28A, BANP, SCARB2, DALRD3, UFL1, BZW1, LRRC8B, MIF4GD, BBX, ITGAE, HENMT1, PAPSS1, ING5, SDR16C5, CHPT1, MAP7, MYSM1, EIF3M, BABAM2, NLK, MAPK9, GLIS3, NPAS3, EPB41L1, MRPL58, METTL3, GFM1, GLS2, SLIT2, ZBTB45, LRATD1, MID1IP1, MAF, CSNK1A1, RANBP3, MAFK, CCNL1, KCND2, YWHAB, MYCBP2, ARL4C, DENND2B, UBLCP1, NDUFB10, ACSL6, SH3GLB2, PXN, SELENOI, LAMTOR3, USP35, NUP54, CBS, COL5A3, TPM3, PAK1, JADE1, GOLIM4, PNMA2, PPP1R26, KBTBD4, UBE2E3, KIAA1217, NPM1, NRIP2, NUDT21, RPS19, NRXN2, TCEAL7, IFI16, GUCY1B1, DIP2A, ZNF25, SMARCA2, KBTBD11, SOCS5, MAML2, SLC1A6, SOX1, PEX10, GPBP1, PAM, DBI, RFX2, GFAP, TAF9B, RCHY1, SSH3, ZNF32, ZKSCAN1, ELK1, ACADSB, AK1, VAMP7, ZBTB43, FLACC1, HPRT1, FGFR2, TBC1D13, SEC23B, ZWINT, MMADHC, HAPSTR1, LRFN4, PPIH, HSPA5, ACAT1, PPT1, JAZF1, PCLO, ARL6IP6, ATP5IF1, CDC42EP4, CST3, MAT2A, MLEC, GTPBP3, BDH2, KIAA0753, PTGES3, USO1, SYDE1, MMD2, DTX3, PINX1, IRF3, RND2, ZNF384, UBE2R2, TSPAN33, CSK, ITGBL1, PRKAR2A, VPS41, MAP2K3, POLN, CDH18, SLC12A9, SPATA7, FARP1, SH3BP2, ACBD3, CIC, MT1G, CACNA1D, RPL15, TRPC1, NOL4, CTR9, THAP5, ZBTB24, MPPED2, ZNF75A, SPCS1, CTDNEP1, KLHDC1, DDX41, MPP1, CHGB, SMG5, GPSM1, ITSN2, SOX8, FBXO3, SLC6A12, AJAP1, MKKS, TTC19, FAM156A, NAMPT, CDO1, EMID1, PLK2, SOX9, MTF1, ANAPC10, TRIM44, JPT2, MAD2L1BP, PHYH, NBEA, PPP3CB, DET1, ATAD1, TUBG2, CDC5L, MICU3, CHCHD2, ENTREP1, PRMT8, PYCR1, DNAJC16, SRP72, PRKD2, HTATIP2, PLEKHB2, AGL, SLC41A3, CDIPT, NDUFB5, ATP8A2, PRPF40A, MCM6, GPALPP1, SELENOH, NBN, JMY, CAPS2, PSMD11, C1D, ASNS, ZNF567, SRSF5, MACF1, SYNJ1, SESN2, INPPL1, CYFIP2, EIF4B, JMJD1C, ADSL, CLTC, DTX1, LZTR1, RAB11B, YIPF5, IPO8, SEH1L, CHCHD7, TXNDC15, MAGI2, EFTUD2, CNTNAP5, ZNF91, ANKRD9, SLC39A10, MED14, DAB1, TM2D2, NT5DC1, ZNF398, NAPEPLD, ATP1A2, NAP1L5, AIMP2, NRXN3, BLOC1S6, POP4, OCIAD1, FBXO31, ZFAND3, EIF4EBP2, BCAS2, PARVA, NDFIP2, FBXL18, KIF5B, VLDLR, TFEB, MMUT, ZNF641, SLC44A5, CNN3, GOLGA8B, RPL38, CARM1, PTPRN2, ANKRD40, ZZZ3, PCDH7, SRSF3, EID1, ARID1A, ADAM9, AIG1, PTPRM, CALR, TSNAX, ZNF512, CBX7, DOT1L, TRAP1, TBC1D14, PAPOLA, TPPP, VPS13B, NOTCH2, ZBTB20, PPP6C, SLC60A2, IRS2, PCM1, CFAP263, POLR1B, THTPA, SEMA4C, OLFM1, ZNF529, THUMPD3, GPM6A, VTI1A, SLC41A1, WDR48, MAP3K4, YWHAQ, PHF20, SLC35E1, MSX1, BLTP1, CEP15, GTF2E2, TUSC3, SERP2, ATAD3B, CCT4, FBXO32, PARP2, GOLGA1, RPS6KB1, GPHN, G6PC3, LRPPRC, CPLANE2, ZNF500, DDX52, SNX14, SYT1, USP19, SCO2, TRAM1L1, GSKIP, ARHGAP23, ARPP19, TNIP2, GRPEL1, PARL, AP1S2, ANKRD13B, ITGB1BP1, PDHA1, SMIM19, KDELR1, RPL5, GTF2H1, SLC25A23, STAMBPL1, NFIB, CCNT2, MT1M, NUDT16L1, PIGY, UBL3, CSRNP2, MOB4, HNRNPLL, PSME3IP1, QKI, RAB31, ANP32A, BCCIP, RGMA, EIF5B, TRUB1, PPP1R16B, EGR1, NAAA, SSX2IP, LIPE, FBXO21, YEATS2, SHARPIN, FYRD1, CSE1L, TCEA2, TIMM44, SLC25A40, AGAP3, LRP1, NACC1, KLHL21, CDK2AP1, GAS2L1, SCG5, PFKL, HNRNPDL, CCDC34, FRG1, DCTN4, MTDH, TUBGCP5, BMP2K, MINK1, RRP15, EWSR1, PDZRN3, NMRAL1, FAM162A, HNRNPC, NECAP1, MTHFD1L, LAP3, ZNF528, ZNF213, YPEL2, TTYH2, TAFA1, CDK4, TXNDC9, OXA1L, AKAP13, PRKCA, RAD17, ZNF12, PHF3, UBE2F, PXDC1, SH3KBP1, SLC19A2, TERF2IP, ORMDL1, ZNF544, PTPN5, COX11, CDK6, CYB561, DUSP8, C6orf62, PTPRK, RPF1, NME7, SLU7, ANP32E, ZNF302, FOXP1, HARS1, RBSN, ACTN4, USP28, POLB, FIGNL1, POLR3GL, SERBP1, SKIC3, DNAJB14, TRMT10C, TBL2, RBMX, FBXO2, VASN, CHTOP, TERF1, COPS4, MRPS22, APLP2, MED13, PPWD1, MEAF6, STXBP6, SIRT2, SS18L2, PGAP1, EGFR, PTPA, ELOC, CCPG1, MLH1, PCNA, PABIR1, MCAM, ATP2A2, TGFBRAP1, GTF2A1, ERBB4, SFXN3, GARNL3, ABCA9, SNN, PEX3, KSR1, RHOF, TAF2, ADAMTS2, ALG8, ZNF133, PPP2CA, AIDA, DIXDC1, BECN1, ARL8B, AMPD2, FAM174A, HACL1, TNPO1, DGKE, ERCC3, SRD5A1, KIFBP, MAX, SMARCA4, MT1E, CDC27, ZNF540, BRSK1, EIF4A1, RWDD3, RIPOR1, MAGED1, STAM, RANBP2, PLPPR4, MIGA1, DCHS1, SNRNP48, ZC2HC1A, STK11, ZBTB38, BEND5, BMPR2, TFB2M, VCAN, NAA35, TTC14, LRRC8A, ACTR10, CHDH, DHFR, KMT5B, GDAP1, LGALS8, PPP6R2, PARP10, RAD50, FUT8, ACP1, RAB2A, EHBP1, NF2, WNK1, CIBAR1, UBE2E1, MRPL41, AQP4, PRKAR1A, SLC39A9, MIB1, BMP7, PLA2G5, UBFD1, NDUFA9, CELF2, SBDS, MTFR1L, ARCN1, RTN2, NUP133, TATDN3, MYO10, RBM17, PRPF4, CEP170B, ITGB5, PRKCSH, FAM78A, PTPRS, NAP1L3, OIP5, TACC1, WSB1, TSEN15, TOP2B, RNF34, CSF1, APOL2, PCSK1, ATP2B3, SORBS2, TARS1, SYT11, H4C14, RBM27, AKT1, LAMB1, GOSR1, NDN, ARL5A, ZBTB21, UBQLN4, EBNA1BP2, ZFAND1, PPARD, GHITM, ZNF317, CPQ, PPP2R5E, SLC35D4, MBD5, FH, SMYD3, CRNKL1, SLC5A3, TLL2, DTYMK, SLC12A7, CDKL5, RAPH1, REPS1, JUND, PLPBP, DVL1, LHX2, ANK3, MTPAP, FRYL, CRYZL1, FOXN3, CSTF2, MED21, DNAJC12, FYCO1, PIK3CD, ATP5PB, RABEP1, CNOT7, PIP5K1A, PEX2, SMOX, NFAT5, TM9SF2, EMX2, MRPS10, PTP4A2, RABGEF1, MRAS, ADORA2A, TMEM59, PLPP1, PRICKLE1, REEP5, GCC2, RAB1B, GLT8D1, IMMT, DPP8, NDUFS4, MCTS1, MAL2, RABL6, EXOC8, KHNYN, NDFIP1, MSI2, DENND10, BLTP2, RTRAF, BOC, CYP3A4, PPARA, REV1, ARL1, VPS35, RAB40B, ARHGAP20, RPL17, SGSM3, SLC18B1, SUB1, PFDN4, SEZ6L2, PSMB2, STOX2, TRAK2, TRIM8, LARS1, RSRP1, CMTM3, SASH1, CREG1, YIPF2, KMT2E, PADI2, TUSC2, POLR3H, TMEM167B, ACAA1, PHF1, KIF3B, COMMD10, LYPLAL1, OPHN1, CHMP2B, PPP2R5B, PIP4P2, ACTR3B, PPP2R2A, BICRAL, ASCL1, NUP107, HIPK2, LARP1, SESTD1, MASP2, COQ4, CSPP1, WIZ, KHDRBS1, SHMT2, MXD1, SAMHD1, SRP54, POLR1D, SAMD4A, LANCL1, CHMP1A, DAB2IP, TRAPPC6B, TRHDE, NSD3, GLE1, BPGM, ELOVL4, U2AF2, ABLIM1, NHSL1, FYN, SLC4A11, NSD2, IQCB1, TP53INP1, KLC2, COX5B, DLGAP4, NRN1, USP53, HGSNAT, STS, PAIP2, GATB, RAB14, MED7, SLC38A2, LEMD3, DHX36, TAOK3, CDKN1C, TUBGCP3, ATP5MG, LETMD1, VPS33B, CFAP20, ATP5F1D, TASP1, ITSN1, BUB3, TRAF7, CEP41, YPEL4, FKBP3, CHCHD6, ATG3, POMP, RFC1, TENM2, LHPP, BAG5, SLC35B1, SPTBN2, PIDD1, ARHGAP32, SYT13, ZDHHC7, ZFAND6, TPD52L1, FIBP, ZNF354A, EEF1D, SH3BGRL, EIF3A, EIF4G3, PPM1E, CAPZA1, OLA1, FOXJ3, PHLPP1, PPP1R7, TOMM20, PSMC6, COG5, SCG2, PLPP7, LRRTM2, STMN1, REEP1, RBM12, BACE2, GNA12, STRBP, GALC, DZIP3, TMEM97, BEX4, MED4, CYTH2, PA2G4, BTBD7, P4HTM, NDUFAF6, BRMS1L, PARD3, MICAL3, IL17RB, PIK3R4, MBNL1, USP13, TIA1, AP5Z1, POLR1G, VGLL4, SGIP1, ERMP1, SLC30A9, STRC, ATP2B2, MICU2, IP6K1, OPA1, EDNRB, SCML2, ABTB1, ADD1, FUCA1, PDS5A, HNRNPUL1, CPEB3, PYGB, LDLRAP1, PSAT1, SSR1, SLC4A1AP, IFT54, MIMS2, SRRM2, TCF12, UNC5D, HAUS6, NEUROD2, PIGC, DGKG, GPRASP1, PPP1R8, PHF20L1, MEMO1, WDR47, TMX1, EIF3F, ELAVL3, FOXO4, KLF9, KLF15, RGS3, SYT17, LRP3, ERLEC1, GLUL, BCAT1, DAZAP2, HNRNPA3, SORL1, OSBPL10, HPCA, GRIK1, RNASEH2C, SLC20A1, EXOC1, SLC25A16, TMEM14B, ARIH1, ARHGEF10L, RECK, GTF2A2, NTNG2, TMEM237, RALGPS1, IGSF3, EEF1E1, CALM1, MTMR10, GAD1, TAX1BP1, RPL14, KCNJ16, TRA2B, ZNF26, SPOUT1, PPP6R1, CAMTA1, ZNF148, CELF4, ARHGAP35, LAPTM4B, WWC1, WARS1, WDR33, AKT3, RBMS1, MAPK8IP2, HSP90AA1, PHYHD1, NEK1, CNOT1, NMNAT2, RUFY3, PAX6, SUMO2, RABGGTB, N4BP2L2, POMT2, SEC24B, EPS15L1, CAPRIN2, GPER1, MAPK3, CDH12, ITPKB, FBXL5, PGRMC2, FTL, RUSC2, ARHGEF26, HP1BP3, NEFL, MTX2, PCED1A, EIF5, SLC6A6, CDS1, SUMO1, UQCRC2, KBTBD7, CARHSP1, TAF6, CTTN, RHOBTB3, ILF3, GZF1, SRP19, MTMR4, NFRKB, COTL1, SNRPN, HMGN2, YWHAZ, DDR1, ATP6V1G1, THYN1, IFI27L2, SLC26A5, DBN1, A1CF, PIERCE2, IBTK, SARNP, ICA1L, MARK1, PUM1, ZC3H15, GLO1, DDX17, ANAPC5, PREP, PEA15, RAB11FIP2, PAK3, ASXL3, KCNJ10, GABRA4, GTF2H3, REPS2, ARHGAP33, SLC31A1, TSPAN9, HACE1, ZIC2, EZR, EIF3H, DSTN, CNOT8, VPS36, ZNF329, MRAP2, PRRC2C, GPRASP2, CACNB4, ZFP36L1, LRRC49, CAMSAP2, GAREM2, CCKBR, ZNF706, IKBKB, ITFG1, SLC17A5, HYI, ARMH3, ARRDC3, GRIN2A, UBE3A, ID4, VPS37A, ZNF615, ANXA5, PMS1, TRPS1, GSDME, NBL1, CCDC88A, TRIM41, CZIB, STAT1, DNAJC24, MPPED1, PPM1F, SAP30BP, TBC1D16, LRRC14, NRIP3, TMCC2, SLC35B4, CHST11, THRA, ERBIN, C9orf72, CIAPIN1, POLR3B, CASP7, LSM14A, RBM22, NRIP1, NAV1, PIAS4, LIN7C, THUMPD1, TNNI3K, UNC119, EIF4G1, HMGCR, MAGOH, CHD3, SLC39A12, RCAN2, APEX1, ANKMY2, GGA3, ZNF592, BRD9, GTF2B, TXNDC12, TFE3, PIEZO2, VOPP1, DYNC2LI1, AZIN1, NPRL3, SYNCRIP, SOX10, DHX40, MAGI1, GPR158, ZFR, COPS6, TNIK, ATP6V1B2, MBD3, ARMC1, AMMECR1, NEDD4L, CBL, IARS1, KCNC4, PIK3CB, IL6ST, GRSF1, HARS2, INPP5A, SLC3A1, NFIC, KPNA6, ABTB3, DCAF4, TUBE1, FAM120AOS, ACTG1, CSTF2T, CDH22, KAT6A, SCOC, UBE2L3, SFXN5, CASKIN1, CADM1, UBE2D2, CERS2, TASOR, STMN4, CAMKK1, STK3, ANKH, SCRIB, FGFR1, ATR, EIF2B1, GPM6B, PTBP1, DNAH3, CDH13, CNTN1, KPNA2, PURB, HMG20A, ZBTB4, PPP2R3C, SURF1, CLIP2, HSD17B14, DPP9, ATP5F1C, SHANK2, CDK12, LONP2, LARP1B, NMD3, GFM2, PHLDA1, ANAPC13, PARP11, TAFA5, ERICH3, YME1L1, ZNF627, TMEM184B, LRCH1, PSMD4, CNTNAP2, DNAJC8, NDUFB2, CD200, LDLRAD4, CTDSPL, DIMT1, RNF14, GGNBP2, NXN, BTF3L4, GDPD1, TTC8, HMGCS1, EIF4G2, C1orf122, POLR2K, H2AC18, P4HA1, RPUSD3, SLC25A32, SYTL2, DRC4, MRPS35, KIAA0232, MAST2, PSMG2, ANKRD29, IPO9, NIF3L1, PSMA5, CDK16, FZD8, STX17, ASIC1, ATP2C1, AK2, HSD17B11, BEX2, ACSL3, GATAD2A, ASAH1, DDIT4, ACP6, KIF9, RHOU, TNFRSF14, ZNF518A, GOLGB1, CAPRIN1, BRD4, TM2D3, GRID1, CXCR4, MMP16, ATP6V0E1, HS6ST2, CDK10, HNRNPL, SEMA6D, NDUFA5, CXXC1, BICRA, CCT2, COX5A, MRPL50, SCRN3, PGRMC1, PRKD1, TAC1, CLCC1, GSS, DYNC1I2, GMEB2, VPS16, DNAJA2, CYRIB, BTBD8, SUPT7L, NFIA, GABRG2, GOLT1B, ATG5, DTNA, CTDSP2, CSNK2A1, NELFA, SLC11A2, IER3IP1, MTREX, SOX5, TCERG1, NOP56, BLVRA, WBP11, DOP1A, PEF1, ADAP1, CXADR, RND1, XPR1, HINT1, MRPL32, DDX47, RECQL, MXI1, ZNF184, GATA2, GABRA1, USF2, ELMO1, LMO3, SLC1A1, OGA, BEX5, GNG12, NXPH3, ARHGAP5, GNAO1, CRBN, SNRK, SAMM50, PRELP, TRMT5, CDH2, TRIM4, IGDCC3, VRK1, RFTN1, P3H4, KCNIP4, MCL1, PSMA1, ACTR1A, INPP5F, KCTD18, ZNF267, PPP1R2, RGS7, APP, FBXL14, LMO4, ST6GAL2, GLTP, TAF7, KCNH7, ALK, HNRNPM, ZNF580, KBTBD6, MET, HHAT, CKAP5, ZBTB7A, DDR2, LAMC1, EOLA2, PTGDS, CDKL1, ADRM1, STAT5B, NRBF2, TLDC2, B3GAT1, ANKRD11, PUM2, DNAJB9, SLC39A13, UBE2V2, FBXW4, ARMCX1, UBE2N, NENF, ISCA1, EIF1AX, RAB11A, BAG3, MAZ, NCS1, MVK, ACO1, HIF3A, FHL2, STX6, SYT4, ATP13A5, SRSF7, PNN, MEF2C, TSPYL5, GPRC5B, KLHL42, VSNL1, SCN2A, NCALD, TET2, AFF1, CALB2, LTAP1, CHMP5, PHF2, HNRNPK, RHOQ, FCHSD2, MAP6, COL27A1, RSF1, DDX18, MAPK11, DEDD, CLASP2, SRPK2, HTR2A, SRRT, ARRB1, MFN1, IL1RAPL1, BTBD6, SAT1, LPIN2, EIF5A, CACNA1E, APOC1, RIOK1, CCDC47, IFT38, UTP18, H1-10, WDR5B, TALDO1, ZBTB47, RAI2, DPP6, DENND1A, MTMR9, GPR85, ROBO1, PHF19, IPO5, PABPN1, NKRF, IFT25, TAF3, RPA1, DNMT1, PDS5B, HSPA14, RNF8, CYB5A, MEST, TCF3, CNPY2, VCPKMT, ARHGEF7, TBC1D7, SRSF11, OLIG1, RREB1, GRIK5, LGMN, ZMYND8, AK3, ZCCHC24, MBD4, SOSTDC1, ZBTB8A, RNF32, PSPH, NNAT, AFF2, MED17, NAV3, XRCC6, DROSHA, ADGRG1, ANXA7, R3HDM1

Column: Table1.xlsx-AD_SFG-Unnamed_1
Caption: expressed genes (DEGs) directly from the original study (Liang et al., 2008). Supplementary Table **1**  Click here for additional data file
Genes (863): CIT, VIRMA, ZC3HC1, BBS7, PRMT7, MALSU1, STAT4, TNIK, PDK1, CFDP1, CADPS, KCNN3, MOXD1, URM1, ZNF839, INSM2, NCOA7, MRPS2, ZFHX3, SERPINB6, SLC1A3, PPP2R2D, DCAF13, IDH3B, ATP2B2, FAM167A, SEMA6D, ST8SIA5, DNAJC18, MKNK2, SLIRP, MCCC2, PSME3IP1, TIGD2, KRTAP5-2, CASQ1, ABRAXAS2, OLFM3, PLEKHJ1, DOP1A, EIF5B, ACTR3, BCLAF3, ARL1, RBMS1, DGKI, CDADC1, CCT5, YEATS4, FERRY3, CDK13, CUL4A, NHSL1, GHITM, PARD3, MBNL1, CLPTM1L, GGCX, SLIT1, AK2, KIAA0319, MCHR1, METTL18, SMYD3, VTA1, KATNAL1, NUDCD3, SNRPN, COL27A1, NARS1, MTERF4, ZBTB20, CDC42SE2, DDIT4, MSRA, AREL1, RER1, OVOL2, BASP1, PTK2, ZNF232, SUPT4H1, SLC35B1, ATP8B1, DMAC2L, ELAPOR1, ITGA2, ACAD9, B4GALT7, RABGEF1, STX12, UBE2D2, KCNMB2, SGPP2, CRADD, BABAM2, TAOK3, PCDH7, MLLT11, ELAPOR2, ANKRD29, DTX4, NR2E1, ZNF331, DNAJC30, SENP8, SOX9, LNPK, THYN1, PDIA3, SLC16A7, SND1, INIP, DZIP3, MAP2K5, MAPK8, CHMP6, NLN, SAMM50, NDUFB2, IGFBPL1, CAMSAP1, NEGR1, PDZD2, STKLD1, GOT1, TMEM11, SPTSSB, PDE4DIP, SLC25A14, SNX12, POP4, VPS33B, U2SURP, PECAM1, POLE4, COPS7A, NFKB1, GLMN, ELP3, TUSC3, CIP2A, ANAPC7, VCAN, RUFY3, SNED1, OMG, RBCK1, TOX2, SHPRH, DNAJC6, NPM3, PCSK1, RFX4, MLX, PMPCA, TK2, EXOSC5, MYO5A, CCNB1, CYP4V2, NUP88, HUNK, ZNF544, ARL4D, SULT4A1, TIPRL, U2AF1, CHRD, ZBTB16, LUC7L2, NIT1, KCNS2, GOLIM4, RAB2A, FGFR3, PIK3R2, DNM3, HACD1, IL17RB, SIAE, TRO, STX18, TRAK1, GABRD, RIC8B, MIA2, CIRBP, MKRN1, A1CF, CHMP1B, TIMM17A, CACNB2, NSF, MTX3, DNAAF11, MSH3, CSNK1A1, MEAF6, ZNF419, RIOX2, TIMM10B, ACTN2, AZI2, ELP2, XPR1, NUBPL, MAML2, TIMM23, DNAJA4, MRPS9, PRKACA, ADAM23, HNRNPA3, ZNF667, NUDT6, WDR89, CNOT10, PLEKHA5, LRRFIP2, NOMO2, COL5A3, DIRAS1, NFASC, DNAJB6, GNPDA2, BNIP1, ZPR1, ETNK1, ZC3H7B, COX15, TTLL5, ABCF3, DNAH9, GOLGA8B, FAR2, LBH, POLE3, DHX35, NCOR1, NPM1, SLC25A5, GPRC5B, SAP18, SEPHS1, HMCES, EIF1AX, CDK7, TMEM38A, UBE2B, MT1F, PEX3, ACTL6B, TNKS, DCP1A, HDAC1, PAFAH1B1, TYW2, GGPS1, ADTRP, TRMT6, DCUN1D3, ARHGEF10, CCK, TAB3, MARK3, ATP6V1E1, TRMT10A, VIM, PRKRA, GLRX3, TMEM229B, THOC3, AMACR, LRFN5, ICMT, ZNF510, PITPNB, INHA, CTDSPL2, RCAN2, DDX20, STXBP5L, SYT1, PDE1A, G3BP2, TOR1A, CHGB, GPER1, PAM, SYNE1, GABRG2, BRWD1, RAB11A, VPS36, PRKAG2, GLS, MIDEAS, IMP3, MOB1A, WARS2, GJA1, TIMP3, ARL8B, COX11, KCNAB1, CRYM, HNRNPM, WDR5B, TUSC2, ZXDC, IVD, POLR2D, RGPD8, PICALM, TMEM245, PLCXD3, RNF175, MPHOSPH8, ZIC2, DDX6, CRYZL1, CFAP68, LYRM2, NAP1L2, MANBA, SCG5, TAGLN3, CZIB, NEUROD6, LARP4B, ATXN10, VAMP2, ACTR1A, RAB11FIP4, SMUG1, TFB1M, DYNLT3, PITPNC1, NUDT18, DLG3, HNRNPUL2, BEND5, ARMC8, NDUFA1, CEP68, MAGEL2, PSPC1, PDHB, TXNDC9, ACP2, YWHAZ, SLC25A12, POMP, WHR1, USP8, ICA1, NAB1, GRID1, KLF4, HEPH, MSI2, PSENEN, SNCA, DNTTIP2, NETO1, DMAP1, MTX2, ARHGEF26, PTPN9, ZNF223, EGFR, ZWINT, MRPL35, SLC1A6, GPR68, ZNF415, BDNF, DPP6, ADAM33, PPP2CA, KAT7, COMMD9, PHF20L1, DYNC1LI1, SETMAR, TCF4, EXTL2, ARID5B, ITPKB, ARID1B, SELENOP, NDUFA12, PCBD1, SRD5A3, STK24, ATP6V0A1, ITGB5, ZNF615, OR2L13, RNASEH1, FAM24B, PRPF18, UCHL1, GOLT1B, CCDC174, STX7, SRP72, MDH1B, DCAF4, ACTN4, DYNC1I2, PLPP6, IDH3A, KIF9, DZANK1, ADD2, HEXB, MESD, AKT3, PCYT1A, LRCH1, SPINT2, MAP1LC3A, GMPS, TPK1, HMGCLL1, GALK2, EBPL, PDSS1, PSEN2, MRPL2, TM6SF1, DSTN, NME1, SYNCRIP, LAMB1, SYNRG, FBXO16, WDR46, GMDS, LMO4, EPM2AIP1, CAND1, RAB31, WWOX, CEBPZ, ANAPC5, LMO7, MAP2K4, LATS2, SLC25A37, SRP54, JADE1, TEX264, CORO1C, RPA1, SCYL3, RAB11FIP3, HABP4, GALNT13, BEX5, MRPL39, SIRT3, BMPER, ANAPC13, ANKH, UBE2W, FOXJ3, EPB41L3, PCSK2, RAD23B, TP53INP1, PPP1R17, ACVR2A, SLC7A2, RABEPK, RIC1, HBS1L, KAT5, ABT1, FSD1L, KCNJ10, ISCA1, FKBP1B, SPA17, ADCYAP1, DOCK7, NDFIP1, PPM1E, PCMT1, CNIH3, SYP, RTN3, POLR2K, TATDN1, FAM149B1, DCTN4, PTPRA, BCAP29, PHB1, ARMC10, NDFIP2, ICE1, SEMA3F, MAGI3, CEP170B, UBE2V2, NDUFAF5, IK, DDX28, CACNG3, CROT, NTHL1, FAM110B, ID4, WWTR1, RCHY1, TRIM37, CDC42EP4, PPP2R1B, PRKAB1, UTP11, ZRANB3, MTMR9, NAV3, SYNPO2, LEO1, TUBGCP2, IFT22, MRPS28, NEMF, SLC7A11, AMFR, ENO2, CDC37L1, FHL2, ATRN, MSX1, R3HCC1, API5, TRIB3, ARHGAP26, RWDD2B, GNB5, SYT4, BHLHE22, LRP4, GFAP, PPIG, KLC1, IQSEC1, SYT13, GOLGA2, TRAF5, CPSF3, ST8SIA3, ARPC1A, SUSD4, ZNF830, DFFA, MRPL55, DRP2, MYO10, PRMT8, SORD, CABYR, PAIP2, GPRASP2, DDX10, SNTB2, CNPY3, CERS6, DYRK4, PIGP, CFLAR, PALS1, FUCA1, EEF1E1, NECAP1, TJP1, RGS4, INTS6L, CCPG1, AFG3L2, IDI2, GRHPR, RPS6KL1, NSG1, FBXO38, DIP2C, PARN, SHQ1, ACADSB, DGUOK, RRAGA, KMT5B, PSMD13, MAP2, SH3BP5L, ANKRD9, MRPL47, GGNBP2, CORO2A, RTN1, SRD5A1, HIPK2, COPS8, R3HDM1, MKKS, PIAS2, RPRD1B, SNU13, ORC3, TRAM1L1, RTN4IP1, NOTCH2, DYNC1I1, CD2BP2, NUP50, SLC35F3, C1GALT1C1, FIBP, EXOG, SEH1L, CAPRIN1, ACOT13, RPF2, YIF1B, CHM, MRPS22, TOR1AIP2, RBM25, ZFP36L1, FBXO9, MTURN, IRS2, ATP5MJ, PBXIP1, PXDC1, IFIT5, CPD, NRN1, CDC16, MYO5B, UBE2T, TDRKH, VAPB, PCSK5, NEDD4L, ELAVL1, SKIC8, CAMK2G, APLP2, RPP40, IFT38, GNAL, ASAH1, CAMKK1, GABARAPL1, WDR48, GNPNAT1, SDR16C5, PFDN4, LRRC49, SLC39A12, NRXN3, CXCR4, ARF1, HARS2, LYSMD1, TNNI3K, NFIA, RPS6KC1, IREB2, SF3B5, SSH2, SV2B, SLC35E1, SLC25A18, ARF4, PHTF1, CAPRIN2, XAF1, SRRM4, EGR1, TRIM32, BMPR1B, TMEM186, ARRB2, VTI1A, FYRD1, HAPSTR1, KCNF1, UQCC1, SNRNP35, KCTD16, DLG1, HS6ST3, UBR5, EIF6, HSPB3, SRSF2, ANO8, MAGI1, ATP7B, CCDC25, AIFM1, GRIN1, RAB14, CDC42, MDGA2, ST3GAL3, TMEFF2, ECHDC1, FBXL3, ATG7, LRRC73, KCNJ3, IER5, PHACTR1, ITGB1BP1, ARMCX5, MOSPD2, ATP6V1G1, PDCD6IP, TYRP1, SPCS2, PRMT5, ACACB, RPL35A, TMPO, MED8, POLR3C, TXNDC17, MARK1, PIGC, GRAMD2B, FBXO3, GAREM2, DHDDS, SYAP1, EXO5, SLC27A4, TMEM9, RTF2, NIPA1, MINDY1, ATP5MK, CENPF, COMMD5, UBE2F, CMTM8, GPR158, PPFIA2, ENY2, EIF4E2, CGGBP1, PFDN2, TNS3, UCHL5, LRP12, RFC4, EIF5A2, TRUB2, FGF12, RMI1, ABHD6, CDKL1, MRPS25, ENC1, ELL3, TOMM40, RNF39, TRAPPC3, FIGNL1, PRNP, PPP4R2, ENSA, TUBA1C, LCMT2, ZNF337, SLC18B1, TRAPPC2L, GALNT1, DTNA, ADAM9, SNRPD1, HIGD1B, SRSF12, SNX2, HCCS, HS6ST2, BRIX1, CUL1, MAPK9, G2E3, SLC25A11, CIDEC, NSD2, BPNT2, THUMPD3, GFRA2, DUSP6, ITFG1, EZR, LSM8, VSNL1, MAPK13, PTPN2, TRAPPC4, MRPL21, POLR3A, ERAP1, PPIL2, UTP4, IFT52, ACSL1, PARP10, FLCN, IMPDH2, DAZAP2, MAPK10, ZC3H12B, ERLEC1, DENND3, SPON1, COMMD4, BTBD8, TSC22D1, FH, NDUFB3, UQCRC1, TTPAL, PRSS2, OTUD3, SPIDR, HSDL1, ZNF200, B4GALT6, ARG2, NRXN2, PLXNB2, PSMD1, CDH22, GGA2, CNTN6, WDR7, ANKLE2, CIAO1, MRS2, ABHD10, SPATS2, LIN7B, AGPAT2, PACC1, BUB3, PCGF3, PSIP1, PRDM2, ZNF449, PTN, SCFD2

Column: fphys-09-00154.nxml--Unnamed_3
Genes (6): APP, TUB, CNTN1, PPP2CA, GNAS, PTPRF
